Source: Rummagene, which extracts columns of genes from supplementary tables. Genes are given as human symbols even where the study used another organism, and not in the table's order.

Genes (8): SELE IL1B CCL2 IL6 CXCR2 MMP9 CXCR1 CXCL8
Column: jir-16-2063.nxml--Gene
Caption: sequences for target genes were designed by Sangon Biotech (https://www.sangon.com/) and constructed by Sigma-Aldrich (**Table 3**)  Primers for RT-PCRIL-6ReverseIL1BCXCL8CCL2MMP9CXCR1CXCR2SELE

Paper: PMC10198282
